Source: Rummagene, which extracts columns of genes from supplementary tables. Genes are given as human symbols even where the study used another organism, and not in the table's order.

Genes (27): FAM120A, HMGCS1, UPF3B, IFNA2, RIGI, SLC39A7, IFIT3, FMR1, TPRKB, MOV10, PABPC1, HNRNPM, HLA-C, PABPC4, PRRC2A, EIF4A3, TRIM25, EIF4A2, STAT1, IFIT1, ISG15, DDX21, IFIT2, KIF2C, EIF2AK2, IGF2BP3, CASC3
Column: LSA-2023-01972_TableS9.xlsx-Candidate_interaction_partners-Unnamed_2

Genes (15): TRIM25, PNPT1, EIF2AK2, IFIT3, IFIT2, STAT1, IFIT5, TRAF2, IFNA2, APOL2, RIGI, IFIT1, EIF4A2, ISG15, UBE2T
Column: LSA-2023-01972_TableS9.xlsx-Differences_between_FL_and_PR-Unnamed_2

Genes (7): MMP12, MGAM, PPP1CB, THPO, MCAT, VCL, MTR
Column: LSA-2023-01972_TableS3.xlsx-Full_Results-Unnamed_52

Genes (6): PMPCB, RAB3IL1, MEP1A, HTRA2, MEP1B, CPT1C
Column: LSA-2023-01972_TableS3.xlsx-Full_Results-Unnamed_60

Genes (371): PLS3, HOOK3, CRYZL1, PSMC1, NPEPPS, XPO1, PLS1, R3HDM1, PSMD12, MON2, ENO1, GRHPR, MIF, FDPS, RRAGA, AKT1S1, CFL1, HARS1, C11orf68, TSLIG3B, MAPRE2, PPIA, PGK1, C17orf75, HJURP, PPCS, CACYBP, VCP, MCTS1, CCT5, NCDN, DRAP1, ELOC, YARS1, SH3GLB2, TSC22D3, YWHAQ, XPOT, NUDC, ANAPC1, AP2A2, PSMC5, OTUD7B, HMGB3, UCHL1, CHRAC1, ZFYVE16, PSMA5, PRUNE1, VCL, OTUB1, ACOT7, MKNK1, MCC, RBBP7, ARMC8, PABPC1, BRAP, TARS1, SYK, PIP5K1A, DPP8, PLPBP, AIMP1, UNC119B, PPP4R1, FKBP4, MCM6, IPO9, CUTC, LIMS1, LAP3, HSPA8, ACIN1, AHCYL1, PABPC4, QARS1, LYPLA2, OSBPL1A, PRDX2, ATP6V1A, NACA, XIAP, SEPHS2, DARS1, IARS1, CCT2, HTATIP2, IDI1, RANBP1, HMGB2, PSMD14, ENY2, GNE, FLYWCH2, CAND2, APEH, PAK1, EIF4G3, QKI, MSN, GGA1, PDCL3, FPGT, TPM3, LDHB, SLC3A2, EPB41L3, UBQLN1, TRUB1, SKP2, HNRNPD, GMPPB, RNMT, NAXE, TAGLN2, RAP1GDS1, ZFAND1, NFKBIE, NAP1L4, NME1, SHMT1, CLP1, NAP1L1, BTF3, PSMC3, BTF3L4, NRDC, TRIM28, CBX3, GPI, SNRPA1, PHGDH, ALDH7A1, GART, NEDD4, PAIP1, ALDOA, PSMD3, CFL2, DCAF8, TBL1XR1, AKAP12, AMPD2, EIF4A1, RAN, PRMT1, NAA40, TRIM65, SH3GL1, EEF2, GDI2, PARK7, HOXC10, GNAS, PHKA1, RCOR1, OGT, EEF1A1, UBA6, TP53BP1, MAP2K2, UBE3A, PCBP1, UBE2M, DENR, HMGN4, CNOT1, MYO1B, TTC4, WARS1, RARS1, IST1, LACTB2, ARFIP2, ARFGAP3, APEX1, ETNK1, CCT7, IMPDH1, CCT8, PPP2R5E, FASN, HSBP1, CCT6A, TXN, PRMT5, BACC1, ZWINT, RBX1, PKM, HNRNPAB, MIER1, PSMD8, SPAST, CARM1, CYTH2, SERPINB6, STK24, PHKB, IPO11, EIF4G1, CYB5B, DPYSL2, NUB1, POU2F1, H2BC12, PRKAG2, SNX2, JPT1, H1-10, DLG3, HINT1, PPM1F, CHMP1A, AIMP2, NFAT5, MYH9, GAPDH, PIN4, SHC1, MAVS, CSDE1, WDR13, GARS1, BIN1, GTF2A1, DUSP1, CTNND1, FNTA, DNAJC8, SCOC, PKIB, UBAC1, CRMP1, PRPSAP1, UMPS, EYA3, PEBP1, CAST, PRDX6, METAP1, LOC102724560, HDAC5, FBXO9, PRDX1, ATP6V1H, PCBP2, NDRG2, CPLX1, APRT, CRLF3, GMFB, DUSP7, SPC24, RIPOR1, PTMA, PSMB3, DIAPH2, NR3C1, LRRFIP1, FLNB, YWHAZ, HLCS, NAA80, PFDN4, BTRC, CAMKK2, RBBP4, TP53BP2, PKN1, EIF4E2, ELF2, DVL2, UBXN6, RAE1, AGFG2, CAP1, NFKB1, RASA1, DYNC2I2, USP22, TFG, ANP32E, ACTB, RAD23A, RABGAP1, PYGL, KCTD10, PUM1, FUBP1, YWHAB, TPD52L2, SOD1, UNC45A, CUL4B, TNPO1, ARHGDIA, HDDC2, CDV3, IKBKG, HMGCS1, DPY30, AARS1, YWHAE, HNRNPA1, EPN1, MOB1B, EPB41, PABIR2, JPT2, CAPRIN1, G3BP1, WIPI2, BCAR1, SH3GLB1, PLIN3, HDGF, CALM3, ALDH9A1, SAE1, LTA4H, HCFC1, PPP2R1A, DPH7, PHACTR4, CCT3, EIF5, HSP90AA1, ARMC1, CDC37, CHMP4A, AHCY, MBNL3, RPA2, GPS1, RASAL2, OSBPL3, UBFD1, DNAJC7, URI1, CKB, F8A3, OSBP, MKNK2, KPNA2, PPP5C, HSP90AB1, LARS1, HSPA1A, MAP7D3, NBEA, STK38L, UBB, PXN, HMGN2, ARPP19, ANXA5, EDARADD, STK26, THOP1, XPO4, TALDO1, SPART, CCT4, GSKIP, CNP, PTMS, LYPLA1, NASP, TCP1
Column: LSA-2023-01972_TableS3.xlsx-Gene_score_0-Unnamed_39

Genes (368): METAP1, DPH7, DPY30, PPP2R1A, C17orf75, HSPA1A, PYGL, RAN, SPC24, GART, PUM1, C11orf68, CACYBP, AIMP1, AGFG2, CCT5, BIN1, YWHAQ, RAP1GDS1, IDI1, XIAP, PPP4R1, DCAF8, AP2A2, AHCYL1, EPB41, ENO1, IARS1, ARFIP2, SEPHS2, PABIR2, ELOC, NUDC, SPAST, PSMB3, CCT4, PSMD14, DNAJC7, CALM3, HLCS, NAP1L4, MKNK2, PTMS, UCHL1, UNC119B, MAP2K2, PRDX6, OTUB1, MCM6, VCL, TP53BP2, LRRFIP1, PKM, CRYZL1, RBBP4, CLP1, HNRNPAB, GTF2A1, MIF, CHMP4A, RASA1, VCP, FUBP1, TSC22D3, KCTD10, HOOK3, GMFB, PSMC1, PIN4, CAND2, TALDO1, HNRNPD, SNX2, UBXN6, HMGN2, MOB1B, ALDOA, NAP1L1, DRAP1, PHKB, ZWINT, CRLF3, IMPDH1, R3HDM1, TAGLN2, PFDN4, GMPPB, JPT2, BACC1, ENY2, CKB, ARHGDIA, GGA1, AHCY, UBFD1, AKAP12, PIP5K1A, WDR13, PRDX1, AIMP2, TPD52L2, MSN, WARS1, RBX1, DPYSL2, TP53BP1, NAA80, HARS1, PARK7, GNE, BTF3L4, GSKIP, F8A3, DENR, RNMT, ANP32E, SYK, PSMD8, NRDC, H1-10, PAK1, ARFGAP3, SAE1, PSMC3, DVL2, ATP6V1H, CSDE1, MKNK1, HSP90AA1, FNTA, SKP2, HMGB3, TCP1, HJURP, PHGDH, DUSP1, SOD1, LAP3, TRIM28, OTUD7B, FDPS, RBBP7, UBE3A, PGK1, MCTS1, MAVS, TSLIG3B, ARMC8, TXN, GRHPR, APRT, PRKAG2, EIF4G1, PDCL3, HINT1, CYB5B, URI1, G3BP1, CCT2, EIF5, OGT, QKI, MBNL3, SH3GLB2, HSPA8, WIPI2, PRPSAP1, NAA40, USP22, EDARADD, EEF1A1, SH3GLB1, RAD23A, XPO4, CUTC, HSBP1, FBXO9, CCT3, NFKB1, RCOR1, PSMD3, PKN1, CDV3, IST1, ATP6V1A, UBA6, PCBP2, CARM1, NFKBIE, UMPS, PABPC4, CFL1, TBL1XR1, PTMA, POU2F1, NAXE, UBB, ETNK1, EIF4A1, DLG3, CBX3, YWHAE, TARS1, BCAR1, CYTH2, IKBKG, CAPRIN1, FLYWCH2, CRMP1, NASP, SCOC, CFL2, GAPDH, ELF2, RARS1, DYNC2I2, SH3GL1, CDC37, ACOT7, PRUNE1, AKT1S1, LARS1, AMPD2, PRMT1, PABPC1, PCBP1, LTA4H, SERPINB6, CAST, OSBP, DUSP7, NUB1, FLNB, LYPLA2, HNRNPA1, CNP, HMGB2, UBQLN1, H2BC12, MYO1B, YWHAB, CNOT1, HOXC10, EIF4E2, STK24, SHC1, TFG, BTRC, HMGN4, CHRAC1, APEH, HTATIP2, HCFC1, PPCS, RIPOR1, EYA3, STK38L, CUL4B, NPEPPS, EPN1, IPO9, FASN, HDDC2, MAP7D3, PPM1F, PHKA1, PLS3, XPO1, ACTB, DNAJC8, GPI, NFAT5, PLS1, CCT6A, CHMP1A, PSMA5, HSP90AB1, NDRG2, EPB41L3, RABGAP1, GDI2, ZFYVE16, BRAP, ANXA5, LACTB2, MON2, PXN, PLIN3, GNAS, PHACTR4, LDHB, CAMKK2, ARPP19, DIAPH2, APEX1, RANBP1, ARMC1, EIF4G3, ACIN1, HDAC5, YWHAZ, UBE2M, UBAC1, LIMS1, AARS1, SHMT1, EEF2, PKIB, HMGCS1, CPLX1, NME1, RASAL2, NCDN, ALDH7A1, KPNA2, TNPO1, TPM3, GPS1, PEBP1, IPO11, PSMD12, NBEA, DPP8, LYPLA1, CCT8, MYH9, XPOT, PRMT5, SLC3A2, HDGF, RRAGA, MAPRE2, MIER1, FKBP4, NEDD4, MCC, PAIP1, PSMC5, PPP2R5E, PPIA, BTF3, PPP5C, SPART, ALDH9A1, NR3C1, ZFAND1, OSBPL1A, PRDX2, TRUB1, RAE1, CCT7, NACA, RPA2, CAP1, TTC4, TRIM65, OSBPL3, CTNND1, STK26, THOP1, DARS1, SNRPA1, UNC45A, YARS1, PLPBP, FPGT, JPT1, ANAPC1
Column: LSA-2023-01972_TableS3.xlsx-Gene_score_0-Unnamed_40

Genes (5): MTR, PPP1CB, VCL, THPO, MCAT
Column: LSA-2023-01972_TableS3.xlsx-Gene_score_0-Unnamed_52

Genes (23): FNTB, DAZAP2, REL, PRPSAP1, PRPSAP2, ACTG1, RNF216, VCP, C11orf68, PDCD4, AP4M1, ACTB, UBQLN2, CFL2, TRIM39, PRPS1, CPSF6, UBASH3B, PGGT1B, PRPS2, CCDC138, TRIM2, MAD1L1
Column: LSA-2023-01972_TableS8.xlsx-confident_binary_PPIs-Unnamed_1

Genes (7): ZFAND1, UBXN6, UBAC1, NTSR1, UCHL1, TSC22D3, UBE2M
Column: LSA-2023-01972.pdf-6-Gene

Genes (865): PRDX6, EIF5A, CLUH, RAP1GDS1, SNX11, SERPINB6, SH3GLB1, OTUD7B, SMTN, SLC16A10, HDDC2, EIF3I, WDR82, RAB6A, SEC13, PHF23, EFL1, RPLP1, GDI2, NEFL, EEF2, NEDD4, TARS1, MAPK1IP1L, CLIP1, UBL7, FADD, EEF1D, PLS3, ROCK1, PALM, MAP1B, SNRPD3, MAPK3, TARDBP, BAX, PREP, WDR13, HTATIP2, PTP4A2, TKT, DDX23, ATG4B, GBE1, IPO7, STMN2, ARHGAP1, PPP6C, STK24, POLDIP3, DNTTIP1, PCBP2, PSMD11, MAPRE2, TPP2, RPS15A, PPIA, NAPA, PKP4, CDK1, DNAJC2, SLC25A11, TXNDC9, RBX1, TRMT10A, TCP11L1, RABEP1, DCTN5, DOP1A, CDC37, SCRN1, TPM3, HJURP, HIKESHI, USO1, KIF11, SRP14, RAE1, ANLN, RPS20, PAFAH1B3, JPT1, SHMT1, SYNGR1, ACACA, DNAJC9, RNASEH2B, PYGL, NFKBIA, GID8, DYNLT1, SPAG9, PSMD7, AHCY, MTPN, GSTZ1, RRS1, RPA1, RPS12, EIF1, ARL2, PLEKHO2, LSM4, BAK1, CCT3, HMGN2, GABPB1, RAMAC, AIP, EXOSC7, DENND10, PHYHIPL, GNG5, LSM8, C17orf75, ATOX1, IST1, FKBP1A, STAM2, EFHD2, SEPTIN9, CHAMP1, RRAGB, SEPHS2, SNRPF, MAPK1, SP110, ARPC2, XTBD1, CSTB, CHMP1A, RUVBL2, NDUFA2, ABI1, DFFA, FOXO4, UGP2, VAT1, EPS15, LUC7L3, PUM2, SPCS2, COX6B1, FASN, AP4B1, YWHAZ, MAT2B, H2BC12, IDE, GPI, METAP1, RNPS1, ALDOA, HMGCS1, DYNC1I1, HMGB2, PEF1, PSMG4, COA7, SCFD1, ZFYVE16, VCL, PPP2R5A, HECTD1, GKAP1, BAZ1B, SCD, GON7, NBEA, ASPSCR1, TMPO, RBBP4, SH3GL2, AK5, ERCC1, MED9, ARMC1, PGM3, EEF1E1, CRYL1, C1orf50, MOCS2, HACD2, EPB41L3, LSM12, PRPS2, FHOD1, TOM1, FAU, SF1, PFDN1, EYA3, RPL27, OGFR, PSMD1, SESTD1, RPL11, RPL22, RAD1, SENP8, SAE1, TFG, TBC1D24, UBXN1, ADSL, GLTP, PABIR2, MCM6, CACYBP, PRMT1, ELOB, FLNB, TNRC6B, CAMLG, HNRNPM, SYNGR2, ALKBH4, EXOSC3, CCT7, PCNP, DNPH1, XPOT, TYMS, IQCB1, CCT6A, ATP6V1G2, GTF2F2, FDPS, THTPA, CDK2, CAND1, RPS3, FKBP5, ISYNA1, SEPTIN11, LACTB2, QKI, PTBP3, GSK3A, SKIC8, HIGD1A, ERH, GCHFR, EIF2S3, PES1, JPT2, MIF, HNRNPU, DYNLRB1, GLUL, PTMA, RBM39, SART3, ZFP91, SIK3, IPO4, H2BC18, IDI1, CNOT9, IRF2BP2, UCHL1, USP7, ACTR2, LEMD3, TARS3, HNRNPK, RBPMS, JMJD7, UBE2V2, MLST8, RPSA, COPS4, MAGOH, BTF3, CAD, EMD, FUBP1, USP5, CCT8, MTHFS, USP15, MON2, CBR1, GSS, TES, UBB, EIF4A3, EIF4A1, MAD1L1, LUC7L2, PMVK, CAB39, G6PD, SORD, COPS3, TBC1D10B, FERMT2, GNAS, VPS52, NUBP2, DNAJA1, EML3, GMPR2, ALDH1A2, CLPTM1, SLC3A2, HSPA8, PSMD2, OTUB1, TRIP13, REL, C11orf68, GALK1, NAGA, LAP3, GRIPAP1, LTO1, GAPDH, TPK1, TGM2, ACTR10, MAP3K2, UBE2V1, SPTAN1, TPD52L2, LDAF1, GNB1, PPP1CB, PTBP1, FAM32A, GCLC, MBNL3, PXN, LIMD2, PGK1, SLMAP, ROCK2, RBBP7, TNFAIP8, HMOX2, TAF8, HDLBP, AP5Z1, PAICS, RAB3D, FAF2, RPLP2, RAB32, KARS1, COPA, NUP155, C1orf198, UROD, ASRGL1, L3HYPDH, NAP1L1, GET4, RNMT, DNAJB1, NSUN5, UBE2G1, NUBP1, OSBP, RPL13A, ILK, RNH1, FAM120A, STARD10, GTF3C5, PPIH, NECAP2, XPO1, SEC22B, RPS21, DPY30, BLOC1S2, RPS2, SPAG7, DOHH, THOC7, PAK1, PGLS, ENOPH1, METTL2A, CMPK1, CYB5B, EPB41L2, EIF4G1, TIMM8A, PRDX5, HCFC1, DSTN, KLC2, MSN, NDFIP1, SNX4, VMA22, CLIC4, TPR, GOT1, VBP1, ELOC, EIF2AK2, BRK1, HNRNPF, PSMC5, SNRPA1, ATG4C, ARHGAP28, MSI1, QNG1, COPS8, ZNF326, PEBP1, UBA52, ILKAP, ABRACL, AKR1A1, SNRPC, ACTN1, NAMPT, OTUD6B, CRLF3, CAPZB, MYH9, MTAP, CPSF3, UBE4B, DDAH1, TXNL1, CLTC, GYG1, EHMT2, KPNB1, GPN1, EIF2B1, TANK, H2BC15, CAPZA2, MAP2K3, PSMC2, PTPN9, DNAJB4, GGPS1, ACTR1A, MED31, DDT, FARSA, H1-4, SRRM1, HNRNPC, NARS1, HACL1, CKB, NANS, DUT, MAPKAP1, CALM3, BORCS5, ITPA, PAIP1, UBE2R2, CMAS, NPM1, CNN2, ELF1, MOB4, SNW1, GDI1, STIP1, KNL1, COMMD3, IDNK, STK26, EIF3M, CTDP1, CAST, G3BP1, MTHFD1, CITED1, RPL9, RPS16, GRK5, PSMD6, APRT, STK17A, EIF4EBP2, PPP2CB, BOLA2, EEF1B2, CIAO1, SP4, PRKG1, H1-10, FUBP3, TAX1BP3, NAF1, LIMS1, CSE1L, GTF2I, KIF3A, TDP2, PTBP2, UBA6, PPP1R8, AARS1, TCP1, SLTM, CPPED1, WDR1, ARL3, CBLL1, VPS51, DENR, TXNRD1, PABPN1, STRN3, POLR2I, SH3GL1, CFL2, AAR2, HNRNPH1, RAB23, GRB2, GPSM1, MSI2, GPRASP2, ATIC, COPRS, HDGF, PAFAH1B2, SUPT16H, SUMO4, GLRX3, TERF2IP, DDTL, PAPOLA, GUK1, KATNAL1, RAD23A, EIF2B3, HNRNPA1, MAP4, FLVCR1, PSMC4, CAPNS1, IARS1, CMTM6, PPCS, PFDN5, ATXN10, SDCBP, TOMM22, HSBP1, CEP68, USP8, PVALB, WARS1, RTCA, PNP, IPO5, LTA4H, DEK, KPNA2, PRDX2, TBCB, CEP43, PSMA3, COPS7B, CNOT10, MED20, ARLN, QDPR, FAM120C, METTL26, PSMB2, FLII, BABAM1, NELFE, ECPAS, MECP2, TSLIG3B, GFM1, SERBP1, ELP6, YWHAB, MAPRE3, TMSB10, CFL1, LYPLA2, ATG13, EML4, HDDC3, CTNND1, MAGOHB, DBNL, TNPO3, SNAP23, ATP6V1A, YTHDF2, TIPRL, MTMR1, XPO4, PHPT1, RFC5, SRSF2, SYF2, SNX5, CLP1, FKBP4, CAPRIN1, SNRPB2, PSMF1, RPL26, RBM33, ALDH9A1, MAD2L1, FLNA, PSMD4, SSB, DCXR, CCT4, PFDN6, DNAJB6, PSMD14, PIAS1, TRIM16, PSMD10, RPS6, DNAJC8, PSMD12, CARHSP1, STAM, STRN, PYM1, CNDP2, YWHAQ, LGALSL, APPL1, NHP2, TMSB15A, CHCHD5, DNAJC7, RO60, CAP2, NAXD, CCT2, PBK, EDC4, LSM3, BLMH, ACBD7, ACAT2, DBN1, EIF4H, DAP, TUBB, EEF1A1, SNTB1, SND1, PEX19, CCDC9, BCAT1, GCN1, CNOT7, LIN7C, SNX6, PITPNA, KCTD2, ELP2, LZTFL1, PSMC3, PPP5C, RPL32, CMC1, MTURN, TPI1, IQGAP1, NOP10, UBE2G2, C12orf57, DDX17, CXorf38, LYPLA1, NDUFA5, SNX17, PPP1CC, NOB1, PSMD13, LAMTOR3, PABPC1, VCP, NAT1, USP22, CCT5, POGZ, ACAP2, TSN, NUDC, RPS19, RUVBL1, SF3A3, GRHPR, CCDC12, RPL29, AK2, ALDOC, GNB2, ACTB, CIAO2B, RMI2, EIF3B, ACTG1, HSPA1A, RASGRP2, NUDT5, EZR, RPGR, RWDD4, SUGT1, RARS1, LGALS1, CYTH3, PTMS, PA2G4, PRMT5, FLYWCH2, CDK6, IPO9, RFESD, ARPP19, ATF7IP, CTIF, GRK2, VARS1, RBMX, SLAIN2, XPO5, TRMT13, PLS1, NEK7, RRM2B, DIDO1, THUMPD1, HSP90AA1, SF3B3, FEN1, CAP1, NDUFS5, FBXW8, ENY2, ANKS1A, MAVS, CDV3, FAH, TTC5, PHGDH, NONO, ATP6V1E1, AK6, COMMD9, BCL10, ACOT7, PYGB, YWHAE, H1-2, NPM3, UBE2K, GPHN, NDRG3, POLE4, PSMB3, TALDO1, RCOR1, CDK5, CTCF, PGM1, DYNC1I2, SRM, LRRC20, TRIM32, AIMP1, PBLD, ADPRS, ACO1, HIF1AN, RANGRF, SKA2, UBL5, HMOX1, DUSP1, THOP1, NHERF1, RABEP2, CTNNB1, MT2A, XPA, CTDSP1, CYTH1, HAT1, FABP5, H2BC5, VTA1, NAGK, CAMK1, OSGEP, CBS, BTF3L4, LBH, CASP3, EIF4E2, LSM1, NCOA7, TPPP3, RELA, CSNK1A1, LYPLAL1, LIMD1, STRIP1, TRAPPC6B, IRGQ, ABCF3, USP25, TAPT1, ADD3, RBM8A, TNPO2, DCP1B, TSG101, LSM5, LAMTOR5, MYL6, STK38L, SF3A2, RTN4, UBE2I, GPSM2, NAPB, ZGPAT, F8A1, PGM2, ACOT1, PPP1R2, SYK, MCRIP2, TUBB8, RPL7, VPS28, ARPC3, CAMKK1, EPB41L1, PFKL, RPL6, ATG3, PRKCB, NAA15, PDCD5, APPL2, COX17, QTRT1, TRAPPC1, UMPS, ENO1, TPRKB, H2BC17
Column: LSA-2023-01972_TableS5.xlsx-897_Nt-proteoforms_tissue_expr-Unnamed_3

Genes (854): GPSM2, PSMD12, LTO1, SART3, STK26, ROCK2, EPB41L2, RRM2B, SP110, GID8, RNASEH2B, MAPK1IP1L, DNPH1, COX17, HIKESHI, VBP1, FUBP1, CTIF, NEDD4, SLAIN2, AK2, DNAJB6, LSM8, ARHGAP28, TANK, HMGB2, UGP2, GRK5, MOCS2, SLC3A2, HCFC1, CAPRIN1, EZR, HDLBP, ATOX1, AIMP1, JPT1, GPSM1, MAP2K3, UCHL1, SKA2, MAD1L1, DNAJB4, GTF3C5, HSP90AA1, QTRT1, TNPO3, DNAJC8, ACTN1, TRAPPC6B, CNOT10, LAP3, TGM2, PTBP3, RO60, TTC5, LUC7L3, EXOSC3, ACO1, RPGR, PPP1CC, SF1, CAPNS1, ILKAP, MTAP, DYNC1I1, SNX4, STAM, ERH, EIF4E2, EIF4EBP2, MAP3K2, CLIC4, PKP4, XPO1, SNRPC, ABCF3, LDAF1, VCL, IPO4, MAP4, HDDC2, EPS15, PRMT1, RRAGB, SDCBP, NBEA, CLTC, CLPTM1, LIMD1, SF3B3, AHCY, PABPC1, CTDSP1, PGM3, H1-2, RPL29, MOB4, PPP1CB, COA7, FKBP5, DDTL, ZNF326, CTCF, DBNL, FKBP1A, USP22, CMAS, RAD23A, PPP1R2, PAFAH1B3, PGLS, COMMD9, CCT8, H1-4, COMMD3, ACTR2, BTF3L4, XPA, MLST8, MARCHF5, IST1, LSM4, COPS3, LSM5, CPPED1, METTL2A, SNTB1, CCDC9, TERF2IP, LTA4H, RUVBL2, BOLA2, PHGDH, PFDN1, ELOC, MAGOH, ATXN10, TXNL1, LYPLAL1, NONO, SCFD1, PRDX2, ELF1, SEC22B, RPL26, NHP2, SH3GL2, GLRX3, LRRC20, CALM3, EXOSC7, DCXR, IPO5, CXorf38, TSLIG3B, PSMD14, UBXN1, CAP1, DUT, TRMT10A, MAPRE2, ZFYVE16, GAPDH, RPLP1, DNAJC2, CBLL1, CDK6, ABRACL, RABEP1, POGZ, GLUL, HNRNPK, CLP1, UBB, SPCS2, PIAS1, UBE2V1, GNB2, MYL6, RPL9, CNN2, RPS3, SERPINB6, HMGCS1, LSM12, MED9, EIF3I, ACTR1A, COPRS, DYNLRB1, GPN1, DSTN, MCM6, GSK3A, GCHFR, ANLN, DUSP1, GSS, ATG13, MBNL3, DDAH1, DENR, FOXO4, TUBB8, ENY2, SORD, RBM33, TMSB10, ENO1, H2BC17, NARS1, GMPR2, CAND1, SH3GL1, NAPB, USO1, CDK5, NAT1, ASPSCR1, PHYHIPL, AIP, TPI1, SRP14, DAP, PPP5C, SENP8, UBE2G1, XPOT, EYA3, RPS21, PXN, ENOPH1, ARPC2, CCT3, PBK, PGM1, DDT, MAT2B, GCN1, PAPOLA, SSB, DYNLT1, ACTR10, FLII, FAH, DIDO1, TFG, APPL2, RMI2, ATG4B, CAST, TXNDC9, SLTM, EIF2B1, DNAJB1, HIGD1A, SYNGR1, GKAP1, SEPTIN11, ACAT2, HDDC3, PEX19, UBL7, CFL2, TAF8, TRIP13, GCLC, EIF1, SPAG7, TPP2, C17orf75, CAD, RPL27, CLUH, PEBP1, CHAMP1, SNRPA1, CNOT9, SH3GLB1, RPS15A, CAMLG, CAMK1, TYMS, AP4B1, GGPS1, METTL26, POLR2I, GRB2, LSM1, RTN4, GOT1, TOM1, NDUFS5, CPSF3, KPNA2, MSI1, GBE1, RBM8A, UMPS, UBE2G2, SYK, XTBD1, UBE2I, KARS1, CFL1, MTPN, H2BC15, ARPC3, NEK7, MT2A, RAMAC, QKI, EIF4H, MCRIP2, SRSF2, NEFL, ARL3, DNAJC9, NFKBIA, COPS4, SARS1, MTMR1, RPS2, MTHFD1, ADPRS, GDI1, MAPK3, MAGOHB, IDNK, IQCB1, ACTG1, RPL13A, USP25, CAPZA2, HMOX1, PRDX6, ISYNA1, PAIP1, FEN1, OTUD6B, TARS3, RPL11, MED20, TMPO, L3HYPDH, FADD, GSTZ1, BAZ1B, RNH1, GUK1, SLC16A10, LBH, RAD1, JPT2, PMVK, NAGA, ADD3, CYTH1, USP8, GTF2I, RASGRP2, FUBP3, RNMT, SCRN1, RFESD, UBL5, EIF2S3, TNPO2, RCOR1, KLC2, PITPNA, POLDIP3, PPP1R8, PDCD5, PSMB2, LEMD3, LSM3, WDR82, RPL22, CCT4, CDK2, VCP, GYG1, STIP1, TCP1, VTA1, PLEKHO2, SNAP23, ACACA, SEC13, CYB5B, IPO9, SNRPD3, ELP6, STRIP1, WARS1, CCT2, PYM1, PPP2CB, FLYWCH2, ZFP91, PABIR2, FKBP4, PNP, SYF2, ALDOA, PHPT1, PFKL, MSI2, CEP68, MYH9, GPI, CHMP1A, TARS1, TALDO1, PALM, CSNK1A1, CRLF3, LIMD2, ATP6V1A, COPS7B, TSG101, STARD10, MON2, PPP2R5A, KATNAL1, FAM120A, SYNGR2, TPD52L2, SHMT1, CKB, RBX1, CCT6A, TARDBP, YTHDF2, PSMD4, CTDP1, RAP1GDS1, PPIA, CMPK1, ALDH1A2, TPPP3, XPO4, HSBP1, EML3, NPM1, ATP6V1E1, NAPA, PTBP1, CCT5, NAXD, GRHPR, EIF4G1, WDR13, C12orf57, PSMD2, HJURP, PHF23, GRIPAP1, EIF3B, DNTTIP1, NAF1, YWHAE, APPL1, AKR1A1, NDUFA5, FASN, EIF3M, H2BC18, PSMD10, REL, DNAJC7, CEP43, STRN3, MSN, TBCB, NAA15, PRMT5, SAE1, SUPT16H, APRT, RAB3D, CASP3, GALK1, PPP6C, HNRNPA1, GRK2, UBA6, PRKG1, PTMA, ATF7IP, CDV3, IRF2BP2, ACBD7, EMD, NAGK, ABI1, UBE2V2, PAFAH1B2, CHCHD5, XPO5, IARS1, CIAO1, ATG3, SMTN, ELP2, RPA1, HTATIP2, TAX1BP3, TES, RAE1, HACL1, BTF3, LGALSL, HDGF, VPS28, PSMD6, CIAO2B, FAU, STRN, AARS1, ACOT7, ECPAS, CBR1, PSMD7, LIMS1, SCD, TCP11L1, PREP, COX6B1, C1orf50, FERMT2, SF3A3, BRK1, TRMT13, THOP1, SLMAP, SND1, MAD2L1, TPRKB, MIF, CARHSP1, FAM32A, NDFIP1, SUMO4, DENND10, HNRNPF, SRRM1, EIF5A, NUDT5, NOB1, ITPA, RBBP7, RTCA, FLNA, PSMD13, RPS20, DPY30, FLVCR1, CSE1L, RARS1, TPM3, MAPRE3, SLC25A11, RANGRF, NSUN5, YWHAQ, NUDC, G6PD, KNL1, PGM2, TIPRL, HACD2, NUBP1, BAK1, NANS, DYNC1I2, PSMC5, PCBP2, PPCS, SRM, EEF2, TPK1, VAT1, OGFR, HMGN2, NUBP2, IPO7, PTMS, DFFA, FAF2, BABAM1, GNG5, THUMPD1, TNFAIP8, EIF4A1, EIF2B3, HIF1AN, ARPP19, GET4, SPTAN1, TOMM22, PSMD11, MAP1B, TIMM8A, DOP1A, PSMC2, FLNB, CDK1, LIN7C, EIF2AK2, TAPT1, SEPTIN9, FARSA, CMTM6, RABEP2, MAVS, FAM120C, CYTH3, IDE, NHERF1, ALDOC, HAT1, BAX, METAP1, PRKCB, ANKS1A, BCAT1, LYPLA1, COPA, CNOT7, RELA, DEK, HNRNPC, RPS12, RFC5, PTBP2, RBPMS, USP15, SUGT1, GARS1, DOHH, HNRNPU, RPS6, LAMTOR3, ALDH9A1, CSTB, KPNB1, GNB1, ZGPAT, COPS8, RPS19, WDR1, SP4, AAR2, PSMG4, H2BC12, NOP10, PRPS2, DBN1, CTNND1, ELOB, TBC1D10B, CAB39, EEF1B2, RPL7, ERCC1, ACTB, BCL10, PES1, CBS, THTPA, MAPKAP1, MECP2, CNDP2, ACAP2, SNRPB2, PSMC3, MTHFS, KCTD2, TMSB15A, PGK1, ATIC, PYGB, TDP2, PSMF1, DDX23, AK5, PLS3, PCNP, PSMB3, PTP4A2, NAMPT, RAB23, SNW1, STK38L, VMA22, HECTD1, GDI2, VPS51, TSN, PLS1, SIK3, MAPK1, HNRNPM, BLMH, CAMKK1, PYGL, PPIH, PRDX5, EFHD2, RPL32, AP5Z1, SNX11, PA2G4, SNRPF, USP5, TRAPPC1, ASRGL1, ARMC1, PTPN9, TRIM16, RPLP2, UBA52, TNRC6B, STAM2, FABP5, PAK1, OSGEP, BORCS5, STMN2, G3BP1, FHOD1, ALKBH4, DDX17, KIF3A, CDC37, CITED1, PAICS, RUVBL1, ILK, SPAG9, PUM2, IRGQ, LYPLA2, SKIC8, CACYBP, SNX5, RBM39, C1orf198, OTUD7B, RPS16, PBLD, HNRNPH1, USP7, RBMX, EML4, EPB41L3, FDPS, PSMA3, ACOT1, NPM3, CCDC12, GABPB1, JMJD7, DNAJA1, CMC1, RNPS1, ARHGAP1, SERBP1, DCP1B, EPB41L1, RWDD4, LUC7L2, PABPN1, PFDN5, OTUB1, UROD, QDPR, DCTN5, SESTD1, YWHAB, CLIP1, CTNNB1, LAMTOR5, PEF1, FBXW8, ATG4C, GLTP, RRS1, MED31, NECAP2, STK24, H1-10, SNX17, TRIM32, ARLN, NCOA7, RPL6, RAB6A, LACTB2, RBBP4, QNG1, STK17A, TKT, CAPZB, RAB32, BLOC1S2, EIF4A3, GPRASP2, TXNRD1, GNAS, NDRG3, H2BC5, MTURN, ROCK1, ARL2, NUP155, EEF1A1, TBC1D24, LZTFL1, UBE4B, CRYL1, LGALS1, RPSA, NAP1L1, SNX6, OSBP, UBE2R2, THOC7, YWHAZ, PSMD1, NDUFA2, HSPA8, IDI1, CAP2, C11orf68, EEF1E1, SF3A2, EDC4, PSMC4, CCT7, ADSL, KIF11, EFL1, IQGAP1, GPHN, POLE4, SEPHS2, GFM1, TPR, UBE2K, GTF2F2
Column: LSA-2023-01972_TableS5.xlsx-897_Nt-proteoforms_tissue_expr-Unnamed_5

Genes (573): LAMTOR3, USP25, PPP1CC, LYPLAL1, EIF4A1, CCDC12, IDI1, HNRNPH1, DNAJB4, MSI2, EEF1A1, CDV3, NDUFS5, SNRPA1, PSMB2, RABEP1, CCT2, RAB32, CARHSP1, SLC25A11, COPA, NAGK, NDUFA2, PHPT1, SEC22B, SNX6, ARPC2, ADSL, RFC5, ACTB, MAGOH, TUBB, GPI, DFFA, MAD1L1, EFHD2, CAPNS1, CAPZB, HCFC1, IPO5, DDX23, GALK1, GYG1, RPL22, DEK, LRRC20, OSBP, RAB6A, PAK1, IPO9, GCLC, RPS21, SNX17, CNOT9, SIK3, NUBP1, ADD3, TRAPPC6B, DNAJC8, APPL1, USP8, KPNB1, RBM8A, WDR82, RNH1, TPPP3, CAPZA2, SNRPB2, EMD, HAT1, OGFR, CDK1, ECPAS, FUBP1, PAICS, EDC4, DNAJC2, MTPN, ADPRS, ALDH9A1, L3HYPDH, IPO7, DYNLT1, SKIC8, LYPLA1, YWHAZ, TFG, TRIP13, PTBP3, DCXR, RPSA, DDAH1, IRGQ, MOB4, HNRNPF, RRS1, EPB41L3, TSLIG3B, SEPHS2, RO60, MAP1B, PRDX6, LSM8, STAM, GCN1, ANLN, UBA6, LACTB2, EIF3M, SLMAP, CAMK1, CLTC, PITPNA, MTMR1, HMGB2, EIF2B1, ARPC3, NAXD, ATP6V1A, GUK1, CKB, GAPDH, PHGDH, VAT1, HMOX2, PNP, GPHN, NARS1, FHOD1, SH3GLB1, GRIPAP1, GOT1, EIF3B, FASN, NUP155, PPP2CB, CHAMP1, PAPOLA, SRSF2, ABI1, BTF3L4, STARD10, DBN1, DCTN5, XPOT, BAX, RPL9, NEK7, YWHAQ, PHYHIPL, NELFE, AK2, IARS1, RNPS1, HMGCS1, IPO4, ERH, NHP2, GRK2, BOLA2, TMPO, DDT, CDK6, PPP1CB, PSMD6, NHERF1, PXN, ENOPH1, CPPED1, GNB1, RPA1, DSTN, SYK, ATG3, LSM4, SERBP1, ACO1, NONO, IQGAP1, STK26, SEC13, FERMT2, POLDIP3, FLII, FAU, MSN, EEF1B2, THOP1, MAPK3, CAND1, PRKCB, RPL13A, ROCK1, ENO1, PREP, SND1, TERF2IP, PPCS, GGPS1, GLRX3, PKP4, CNOT7, NCOA7, HIGD1A, SYNGR2, RBM39, EPB41L2, RTN4, RBBP7, PPP5C, TXNL1, COPS8, STAM2, UBB, SCRN1, CCT3, G3BP1, EIF3I, RAE1, UROD, EIF2AK2, SUPT16H, RUVBL1, DENR, CMPK1, PLS3, GLTP, MAVS, PTMA, PTMS, TALDO1, SNRPC, WDR1, PA2G4, SNX4, CTNNB1, KIF11, GNAS, CAP1, HNRNPC, PSMD10, TARS1, PES1, MYH9, YWHAB, NECAP2, RPS16, TRIM16, H1-2, OTUB1, EXOSC7, SLTM, HSPA1A, UBE2I, FDPS, IRF2BP2, CTNND1, ATOX1, PTBP1, TBC1D10B, CAD, DNPH1, TIPRL, SEPTIN11, RPL27, NBEA, COMMD3, SNTB1, NAA15, ITPA, TOM1, COX17, CIAO1, SORD, RPL26, RPL7, TPR, BCAT1, NAMPT, NANS, CNOT10, CAMKK1, NDUFA5, TBCB, EML3, SRP14, ROCK2, YWHAE, APRT, USP15, VCL, SPCS2, VPS52, COPS7B, RPL32, TARDBP, EEF1E1, USP5, PMVK, RPL29, CCT8, NAPA, CACYBP, ACAP2, RAP1GDS1, HDDC2, KIF3A, FKBP4, ACACA, USO1, GFM1, FEN1, CFL1, RABEP2, ARHGAP1, AARS1, ATP6V1G2, GTF2I, VCP, RASGRP2, PSMC5, CCT6A, CDK5, HMGN2, WARS1, G6PD, SYNGR1, NAGA, LYPLA2, TNFAIP8, PPP2R5A, KARS1, DIDO1, PSMD14, PLS1, ACTR1A, SPTAN1, BAZ1B, ACAT2, PGM1, CDC37, DNAJB1, ISYNA1, HMOX1, SH3GL2, CLIC4, CCT7, C11orf68, CSNK1A1, GET4, YTHDF2, AKR1A1, CRYL1, TRAPPC1, CCT5, EFL1, SF3A2, C1orf198, PABPN1, PTP4A2, RPL6, GSS, FLNA, RUVBL2, PGM3, PBLD, VARS1, TBC1D24, PRPS2, QKI, LUC7L3, UBE2R2, RPS20, DNAJB6, H2BC17, NUDT5, CYB5B, MAP2K3, PVALB, RTCA, COX6B1, H1-4, TPD52L2, LUC7L2, GRB2, FARSA, FAF2, PGM2, ALDOC, CCT4, TARS3, PEBP1, SRM, ELOB, ALDH1A2, GBE1, RPL11, RPS2, DBNL, TCP1, EML4, PSMD1, SNAP23, PAFAH1B3, PSMD12, STRN, FUBP3, MAPRE3, SERPINB6, CAPRIN1, LTA4H, CFL2, PALM, CNDP2, HNRNPA1, PPP6C, CLPTM1, GCHFR, KPNA2, KLC2, DYNC1I2, HSPA8, NEFL, NOP10, ARL3, METTL26, HNRNPU, ILK, ACTR2, NPM1, SRRM1, EPS15, ACOT1, NDRG3, ABRACL, EEF1D, EZR, PSMB3, FLNB, MYL6, MCM6, RBMX, JPT2, GTF2F2, GRHPR, SAE1, PGLS, TKT, CASP3, DAP, MSI1, DNAJA1, H2BC12, STIP1, NUDC, LGALSL, TUBB8, AK5, SMTN, SESTD1, RAB23, RPS15A, AHCY, RPS3, GSTZ1, SNRPD3, BLMH, UCHL1, SART3, STRIP1, UBE2K, TXNRD1, QDPR, H1-10, CSTB, PSMD2, FKBP1A, PFKL, FKBP5, CTCF, PABPC1, ATP6V1E1, TNPO3, SLAIN2, FAM120A, HDDC3, GLUL, CBR1, SNX5, UMPS, TOMM22, SHMT1, EEF2, ASRGL1, PRMT5, PTBP2, GNG5, PLEKHO2, ATXN10, GSK3A, UBXN1, CSE1L, TGM2, SSB, VPS51, HNRNPM, FABP5, DYNC1I1, XPO5, TPI1, HNRNPK, NAT1, SDCBP, CAP2, NAPB, COPS3, VTA1, DNAJC9, CNN2, AIP, TNRC6B, ALDOA, MTAP, CMTM6, LEMD3, SF3A3, ACTN1, TES, VPS28, ELF1, PSMD11, SF3B3, RPS12, RBBP4, MTHFD1, EIF4A3, MTHFS, RPLP2, TPM3, TPP2, PYGL, PPP1R8, XPO1, APPL2, HTATIP2, PCBP2, PRKG1, CMAS, HDLBP, CAB39, THUMPD1, PYM1, LGALS1, CBS, CCDC9, ACTR10, RAB3D, THTPA, UBA52, PYGB, IDE, PSMD7, COPS4, RPS19, GDI1, MON2, POGZ, RPS6, PSMD13, MAPK1, METAP1, USP7, SNW1
Column: LSA-2023-01972_TableS5.xlsx-582_differential_tissue_expr-Unnamed_3

Genes (566): MAP1B, NOP10, CHAMP1, PTMS, LTA4H, SESTD1, PAICS, DBNL, MTPN, RRS1, CNOT7, LYPLA2, H1-2, SH3GL2, CCT5, CYB5B, LGALS1, SNX6, TOM1, CFL1, VCL, LUC7L3, TALDO1, H1-4, SNRPA1, MTMR1, SDCBP, EML3, RPL32, RASGRP2, IRGQ, CCT6A, IPO7, USP7, TARDBP, PYGL, PSMC5, SF3A2, SARS1, KLC2, UBB, PHPT1, YWHAE, NAMPT, GAPDH, DBN1, TBCB, UBE2K, LACTB2, RABEP1, CAP1, USP15, PBLD, MTHFS, TPR, SF3B3, NANS, NECAP2, TIPRL, NDUFS5, XPO1, IQGAP1, TOMM22, PXN, STRIP1, ANLN, EMD, AIP, RPSA, RPL9, PTBP3, UMPS, CCT2, ELF1, DDX23, SRP14, TXNRD1, STAM2, PSMD11, RBBP4, GRIPAP1, ROCK2, CASP3, H2BC12, ARPC3, SND1, EIF3M, HIGD1A, PAPOLA, TARS3, PYM1, GUK1, CCT7, HDDC3, MAVS, ATG3, OGFR, STK26, COMMD3, H2BC17, NUDT5, APRT, ACTR1A, NAA15, EPS15, TPPP3, NUP155, BLMH, CAMK1, RPS2, GALK1, RTCA, PEBP1, PTMA, DFFA, HNRNPU, PPCS, GRK2, SNAP23, PKP4, PRKG1, DCXR, UBA52, SEC13, EIF3I, DNAJB6, RPL26, SRSF2, RAB6A, GBE1, MSI1, MSI2, RPL7, GPHN, STIP1, PPP1R8, MYH9, FERMT2, SNX4, RBBP7, BTF3L4, EEF1E1, KIF11, RAE1, TRIM16, PSMD6, FHOD1, GNAS, PPP1CB, TPD52L2, PHYHIPL, C11orf68, PRDX6, CLIC4, FKBP4, ATOX1, CAND1, PRMT5, HNRNPA1, CAPZA2, H1-10, UBXN1, HMOX1, UBE2I, RAP1GDS1, DIDO1, GFM1, EEF1B2, RPL13A, BCAT1, HNRNPF, RUVBL2, XPO5, IDE, ENO1, LSM4, PSMD13, EFHD2, PPP5C, CMAS, LUC7L2, GSTZ1, NEFL, ACTR2, XPOT, TES, RPS19, CCDC12, NHP2, SLC25A11, FKBP5, GNB1, NUDC, FAM120A, RAB23, IDI1, USP8, COPS7B, NBEA, TPI1, C1orf198, L3HYPDH, EIF2AK2, STAM, PAFAH1B3, APPL2, KPNB1, GCN1, ALDOC, GYG1, YWHAZ, ISYNA1, ERH, CMTM6, SSB, PTBP1, DYNLT1, FEN1, CAB39, RPLP2, CSTB, FLNB, GET4, IPO5, PRPS2, NUBP1, HCFC1, CRYL1, VPS51, GLTP, GLUL, AARS1, HDLBP, NHERF1, YWHAB, CNOT10, TNFAIP8, NAGK, MAPK3, PPP6C, SPCS2, DNPH1, FAU, PGM3, PRKCB, ACAT2, EML4, APPL1, CACYBP, SYNGR1, NDUFA5, VPS28, HTATIP2, PTP4A2, TSLIG3B, PTBP2, CSNK1A1, PITPNA, NONO, FLNA, EEF2, RAB3D, MTAP, ACTB, DEK, NAGA, SRRM1, RPL22, RBMX, PNP, HMGCS1, DENR, PSMD12, PGM1, COPS4, ACAP2, RFC5, TFG, ABI1, SORD, HMGB2, AHCY, LRRC20, WDR82, ASRGL1, SIK3, PSMD2, LAMTOR3, THUMPD1, SNW1, PREP, PSMB2, HMGN2, CCDC9, TNRC6B, CDK5, CDK1, SLMAP, EXOSC7, NAXD, JPT2, GRHPR, EIF3B, BOLA2, G3BP1, ATP6V1A, SHMT1, EPB41L3, PES1, EDC4, CLPTM1, CLTC, ARHGAP1, METTL26, PSMD14, CCT3, DNAJB1, COPA, DSTN, IRF2BP2, NEK7, GRB2, GPI, FARSA, GTF2F2, EFL1, ARPC2, SNRPB2, ALDH1A2, NAPA, PLEKHO2, EIF4A3, SH3GLB1, RBM39, MAPK1, TPM3, CBS, CTNNB1, UBE2R2, DYNC1I1, CPPED1, HNRNPC, PALM, EEF1A1, OSBP, TUBB8, SPTAN1, GARS1, GGPS1, CARHSP1, STRN, USP25, RPS21, HDDC2, LGALSL, HSPA8, TRIP13, SNTB1, RPL27, KIF3A, GSS, NCOA7, RAB32, SEPTIN11, PFKL, PMVK, WDR1, GOT1, CAP2, TPP2, FAF2, AK2, FKBP1A, TNPO3, PLS3, EPB41L2, SRM, ACTR10, GTF2I, ENOPH1, ATXN10, LYPLAL1, GDI1, FDPS, CDC37, DNAJA1, TCP1, EZR, SERPINB6, PPP2CB, BAX, ARL3, PPP1CC, LEMD3, PSMD7, DDT, ADPRS, SYK, CCT8, TRAPPC1, ABRACL, RPS16, MAP2K3, METAP1, TMPO, POLDIP3, ATP6V1E1, VCP, ECPAS, MCM6, HAT1, PLS1, NDRG3, CNN2, DDAH1, RPL29, MOB4, OTUB1, SYNGR2, PABPN1, GNG5, TARS1, HNRNPM, YWHAQ, HNRNPK, RNH1, RPL6, QKI, CNDP2, RUVBL1, SNRPD3, SKIC8, RPA1, WARS1, CFL2, CTNND1, PSMB3, EIF2B1, LYPLA1, DAP, TKT, ROCK1, SLAIN2, THOP1, NARS1, CKB, POGZ, COPS3, VTA1, SNRPC, EIF4A1, ADD3, THTPA, PGM2, DCTN5, CAD, USO1, RABEP2, CAMKK1, RNPS1, RBM8A, CIAO1, DYNC1I2, TBC1D10B, CMPK1, CAPZB, AK5, PGLS, PPP2R5A, GCLC, ALDH9A1, CDV3, ACO1, UCHL1, FLII, SART3, PHGDH, LSM8, SEC22B, CNOT9, SERBP1, PA2G4, ACTN1, TBC1D24, COPS8, SEPHS2, RPS20, GSK3A, TXNL1, RPS6, STARD10, YTHDF2, DNAJC2, BAZ1B, MSN, VAT1, SUPT16H, SAE1, RPS12, RPS15A, AKR1A1, RPS3, NPM1, SCRN1, MTHFD1, ACACA, SMTN, KARS1, NAPB, USP5, IPO9, MYL6, DNAJC9, SNX5, FABP5, FUBP3, COX17, SNX17, CCT4, MAD1L1, NAT1, FUBP1, FASN, PCBP2, UROD, TGM2, NDUFA2, MAGOH, ALDOA, PYGB, RTN4, CSE1L, CDK6, CAPNS1, ITPA, IPO4, PABPC1, TRAPPC6B, CBR1, ADSL, HNRNPH1, TERF2IP, IARS1, MON2, G6PD, PSMD10, DNAJB4, GLRX3, RPL11, SLTM, ILK, CAPRIN1, CTCF, QDPR, UBA6, MAPRE3, RO60, ELOB, DNAJC8, SF3A3, PAK1, ACOT1, GCHFR, KPNA2, COX6B1, PSMD1
Column: LSA-2023-01972_TableS5.xlsx-582_differential_tissue_expr-Unnamed_5

Paper: PMC10267514 (part 3 of 4)
